Gene lists read by software from the paper's tables and supplementary files (Rummagene). Names were converted to human gene symbols, whatever the organism studied; row order is not kept.

Genes (32): AHR, AR, ARNT, BRD4, CEBPB, CTCF, E2F1, E2F4, FOXA1, FOXM1, GATA3, GREB1, HDAC2, HIF1A, JUND, KLF4, MAX, MYC, NR2F2, RAD21, REST, RXRA, SPDEF, SRF, TAF1, TCF12, TCF7L2, TEAD4, TF, TLE3, TP53, ZNF217
Column: 41467_2021_25670_MOESM3_ESM.xlsx-Supplementary_Data_1-Unnamed_3
Caption: Supplementary Data 1-5

Genes (11): AR, CEBPA, E2F1, ESR1, FOXA1, GREB1, NR2F2, PML, SRF, TF, TLE3
Column: 41467_2021_25670_MOESM3_ESM.xlsx-Supplementary_Data_2-Supplementary_Dataset_2_Association_of_co-occupancy_of_two_TFs_with_breast_cancer_risk_in_BCAC_data
Caption: Supplementary Data 1-5

Genes (10): CEBPA, E2F1, ESR1, FOXA1, GREB1, NR2F2, PML, SRF, TLE3, ZNF217
Column: 41467_2021_25670_MOESM3_ESM.xlsx-Supplementary_Data_2-Unnamed_1
Caption: Supplementary Data 1-5

Genes (81): ADAMTS19, ANKLE1, APOBEC3B, ARHGAP27, ASCL2, ATG10, BTN3A2, CASP7, CASP8, CBS, CD151, CDC7, CEP120, CHD9, CHURC1, CKMT2, CLDN15, CNGA1, COX11, CRACR2B, CSNK2B, CTSF, CYBRD1, DGKQ, DNAJC15, ELL, ERP27, FES, FIS1, GLDN, GMPPB, GPR68, GSTM1, GSTM4, HSF2, IDUA, IFIT2, IFITM3, IRX3, KCNN4, KLHDC7A, LRIG2, LRRC25, LRRC37A, LRRC37A2, LURAP1, MRPS30, MUTYH, NOL12, NSUN4, NUDT17, OR2A7, PADI6, PDXDC1, PIDD1, PKDREJ, PLA2G4C, PLEKHM1, PLXNC1, POMC, REXO4, RPS23, SETD9, SLC10A7, SLC12A3, SLC4A7, SLC6A12, SNUPN, SNX32, STC1, STPG1, STXBP4, TOM1L2, TRIOBP, UNC45A, VHL, ZBTB9, ZMYND12, ZNF318, ZNF404, ZNF575
Column: 41467_2021_25670_MOESM3_ESM.xlsx-Supplementary_Data_4-Unnamed_9; 41467_2021_25670_MOESM3_ESM.xlsx-Supplementary_Data_5-Supplementary_Dataset_5_Susceptibility_genes_supported_by_functional_genomic_data_analysis
Caption: Supplementary Data 1-5

Paper: PMC8438084
